Paper: PMC9412102
Source: Rummagene, which extracts columns of genes from supplementary tables. Genes are given as human symbols even where the study used another organism, and not in the table's order.

Column: fcell-10-932065.nxml--Gene
Caption: identified as the likely pathogenetic cause of PDB in a relevant number of patients (**Table 1**)  Germline Mutations associated with PDB and/or PDB related disorders and their functionsSQSTM1TNFRSF11AVCPZNF687FKBP5PFN1
Genes (6): FKBP5 PFN1 SQSTM1 TNFRSF11A VCP ZNF687
